Gene lists read by software from the paper's tables and supplementary files (Rummagene). Names were converted to human gene symbols, whatever the organism studied; row order is not kept.

Genes (27): ALB ALKBH2 ALKBH3 BBOX1 DBH EGLN1 EGLN2 EGLN3 KDM5D OGFOD1 OGFOD2 P3H1 P3H2 P3H3 P4HA1 P4HTM PAM PHYH PLOD1 PLOD2 PLOD3 SLC23A1 SLC2A1 SLC2A3 SLC2A4 TMLHE TXNRD1
Column: ott-18-1069.nxml-Table_1-Target_28

Paper: PMC12459377
